Paper: PMC11568293 (part 3 of 4)
Gene lists read by software from the paper's tables and supplementary files (Rummagene). Names were converted to human gene symbols, whatever the organism studied; row order is not kept.

Column: 41598_2024_76573_MOESM1_ESM.xlsx-S10-Unnamed_7; 41598_2024_76573_MOESM1_ESM.xlsx-S12-Unnamed_3
Genes (2008): GPR37L1, HPSE2, DEDD2, NLGN2, ARL8A, TXNIP, TOX, EEF1B2, CA10, FBN1, SUGCT, SH3BP1, SUCLG2, QTRT1, LEKR1, VSTM2A, TRMT2A, MAD1L1, AASDHPPT, WRAP53, RNF138, DENND1C, HOXC6, CAMK4, TMEM88, SLC8B1, VPS8, ADAMTS7, MAST2, MLXIP, RNF24, BCR, RNF213, CBFA2T2, ENKD1, CLCN2, PEAR1, ZNF746, STX12, IL33, DNM2, PSD, PDE5A, TSSC4, GUSB, GNRH2, MTRF1, KDM4C, RDH5, FASTK, KPNA3, SORBS3, BSG, CSN2, ZNF623, RPLP2, SRA1, ZCCHC7, SLC5A8, PIAS1, AKAP8L, NDUFC1, AZU1, ADSL, TMT1B, CACNG4, ATRAID, GALK2, ORAI3, COMMD1, ARL3, IGF2BP2, AHRR, GABRD, UBE3A, NCAPH2, TXNDC12, POLR2H, GRK6, CUL3, PCYOX1, DMRT2, ZBTB7A, DNAH12, CD53, ATXN7, MTG1, SMOC2, C1QTNF4, TMEM126B, THAP4, CD1D, DYRK1A, AQP11, ABCC10, TEX9, SLC52A2, UPB1, CHAF1B, TEX12, WDPCP, GRK2, NSUN4, SLBP, CDPF1, ARHGAP19, MROH1, ATOSA, TTC38, MICA, SLC41A1, ATF1, PRSS27, STK25, KLHL1, FGF7, ELOVL6, UBE2J2, PDE7B, SYT8, ZER1, GTF3C3, ANO5, ZNF25, MICU2, EFNB3, MBD1, ETV3, UIMC1, PPDPF, ZDHHC8, CCDC7, RPS9, LARP1B, ANTXR1, PTBP1, USP37, SLC9C2, CYP1A1, GPX7, CDHR5, GBE1, RAD18, SIPA1, CMTM4, TMC4, MAPKAPK5, DOCK9, SLC35F1, MRPL41, GFM2, KCTD11, COX5A, CLDN10, ERICH4, SWI5, CMTM1, FXN, SAMHD1, CMTM3, ADCK5, PARD6A, VTI1A, YBX2, PCMT1, MGAT4C, PIAS4, OTUD1, PIP4P2, TMEM39B, NKTR, SBF2, PCBP2, TMEM116, RIC8A, TXNDC11, ODF2, HIPK3, PDCD6, TIGD5, ZCCHC4, EPDR1, KLF15, RIBC2, SMTNL2, YME1L1, MLST8, CALR3, ANO9, KTI12, MCM7, SPOPL, PRKCZ, ORC1, PSMC3, TMEM239, NRDC, TPGS1, ITGB3, PSMD13, ELL2, SKIDA1, APOBEC2, CHD8, MEIKIN, GUCD1, ANKRD65, ZCCHC14, HOXC11, RSRC2, LETM1, KCNAB3, RCN3, PAX6, VKORC1L1, UBR5, BMP2K, VPS13B, SVOPL, ANAPC4, PLA2G2D, LHX8, TSPAN32, LGALS1, ITPKB, KCNK7, AP4E1, GLIS1, EIF2S1, ADAM32, AMMECR1L, GABARAP, NPR3, NKX2-2, H2AZ1, MED17, ZCCHC9, ASB16, SH2D1B, TREML2, CNOT3, PANK2, MXRA8, PUSL1, ELF3, EML5, KIF3A, PTK6, RHOD, TALDO1, ASIC3, TMEM121, POLRMT, ANO4, KIF26A, PEX11B, CDCA4, WIPF2, DUSP22, OXCT1, FIZ1, INTS11, TCP11L2, TBP, PTPMT1, GALNT11, CNOT9, PARPBP, EIF4EBP3, DTX2, CHRNB1, MAN2B1, MAP3K11, ADAM9, WASHC3, EVI2A, MTMR4, MINPP1, DBF4, ARHGAP20, RAB6A, KLF13, MEST, CNN2, SOX30, PRDX6, ECE2, WNK2, ZNF664, SOCS1, PFN3, EFCAB13, HEXB, TMEM184B, ZBTB35, PAPSS2, RCL1, CEP78, CHRNA4, LRRC43, ZHX1, CENATAC, SKA3, BST1, SPIB, SLC4A9, SPRR4, LIME1, REXO1, MSH3, SV2A, KMT2A, TSSK3, TAOK3, SLC13A5, SLC4A2, ZG16B, SPEF2, NKX3-1, FCGR3A, TM6SF1, SRPK1, ADAM10, SLC2A5, CAB39L, HES7, SLC41A3, GPHB5, MAPK3, RANGRF, CC2D1B, RAB2B, LRSAM1, U2AF2, PLEKHA1, NLRC4, CFD, CTBP1, MROH9, TUSC3, CALML6, MCC, ARPIN, YPEL3, RUFY4, IL17REL, LCNL1, MPC2, PNKD, SSBP2, HHIP, CFLAR, PPP2R2A, SDE2, MBLAC1, DGKQ, PDXP, SYT2, CHID1, ZFAND3, NLRP14, TMEM95, LEAP2, ALKBH8, ITGB4, BTBD6, AKR1C3, SPI1, HOXC13, RNF180, ALDOA, MGLL, ECHS1, PLPP1, ITCH, TMEM64, CPT1B, ANKRD34A, CERS3, HSPA4, SCAMP5, PPHLN1, SLC11A1, EXOC2, TREM2, TBXT, ARVCF, KCNH2, VPS33A, OTX1, CLDN7, NOP58, EMC10, LMAN1L, ASXL1, P4HA1, RICTOR, CTSV, IL36R, FAM89B, TSEN34, GSK3B, APELA, ABL1, DEPDC1, LIMS1, RELCH, AGRP, RXFP2, CAMLG, NDN, ECI1, ZNF596, AKR1D1, SAG, IFT46, DDX43, GPR52, METAP1D, EDN3, EEF1D, RNF43, KNTC1, MYL1, SCGN, LYSMD4, PLEKHA2, CYFIP1, COL20A1, SH3GL3, PKMYT1, HACD4, NELFB, NIPSNAP3A, FAF1, MAN2C1, RANBP6, JMJD1C, DTL, TNS1, GNAQ, RELA, AP1G2, PLPPR1, RASSF7, TULP4, CLEC16A, NAA38, HDAC10, TBX6, UCKL1, FLYWCH2, KLHDC7B, SLC37A4, HSD17B7, PLCG2, ADRA1D, PLEKHB1, QRFP, MGA, KRABD3, SPINK4, RPL14, AGXT, LIX1L, ACVR2A, ELANE, SPINK13, IL2, WBP4, FKBP5, PDGFD, KDR, DEAF1, LRRC28, PGGHG, SPTAN1, MEX3D, IGF2, LAX1, OAS1, APBB3, NECAB3, SKOR1, ALOX15B, PEBP1, PSMG2, DENND4B, INPP4A, ALX4, ALG6, ADCY10, TPD52L2, PPCDC, PRPF6, NSD1, SYNCRIP, B3GNT4, ADD1, SLC17A4, FAM168B, HCAR1, TNFRSF11A, USP34, ZC3H14, FAM167A, ACBD6, CALD1, CTC1, SENP3, TSPO2, PPP1R8, SFXN2, SKAP1, FBXO39, COG2, YEATS2, NDUFS3, PDE6B, HTRA4, TBX21, MICU1, FLT4, ZKSCAN1, ZNF784, DLG4, CTDSP1, COMMD4, NKX2-1, PBRM1, ARL6IP4, SRMS, PAOX, GPR157, SNED1, CFAP57, DNASE1L2, SETD4, FLT1, VSTM5, ZCCHC24, LRRC41, MSRB3, POLR2A, COPG2, UBE2D1, MARCO, RALY, TUBGCP2, NEU3, IKZF1, RTN4R, TNRC6B, HRAS, KIAA0513, TUBA8, CYP17A1, RPL37, CXCL17, MGAT4A, POLR1C, RBMXL2, USP40, OGN, HPS3, BMP2, TMEM175, POLR1A, IL6, GDF9, STK36, TJP1, SLC26A8, HELLS, TRIP13, CTCF, NPBWR2, CENPP, PAX1, PLEKHN1, PLGRKT, SLC25A46, HYCC2, B3GNT8, ANAPC7, ATP5F1B, BRD10, STAB1, SH3TC2, THOC7, ATAD3A, PIGG, GSPT1, SCFD1, ERV3-1, G2E3, BOK, NEURL4, ZXDC, LRP11, BRAP, EGF, CIMIP2A, EID2, ABI2, OXT, SCAF4, EBF4, KIF11, HMGCR, CIZ1, RFPL4A, UBTF, RIPOR1, TMEM243, SIRT3, IZUMO4, NBEAL1, BAZ2A, XPO4, NAP1L5, STK3, SLIT1, ELOB, CERT1, S1PR4, PLLP, ATXN7L1, PDZD2, SPON2, LCK, GRM2, EPS8L2, SIN3A, LTBP3, RERE, TIA1, CORIN, ZSWIM6, PLAAT5, ARHGAP29, RAB3B, UNK, ZCCHC10, IDUA, BET1L, TLCD3B, GLDN, POLR3B, DOT1L, ACD, AADACL4, PCTP, NTNG2, EPS15, SMOX, ARHGAP45, DENND6B, MADCAM1, STYX, PHF23, SLX1A, FXR2, ATG4D, PRM3, EDAR, CD70, SDHAF4, CBLN1, EXT2, EIF5A, GPR132, EEF1A2, CEND1, KISS1R, IDE, IRF2BP2, MCM2, CYP2E1, GGA1, EXOC3, SF3A2, CDKN2B, ARF4, GNA14, GKAP1, RPS6KA2, HOXC12, ANK2, CRTC1, EIF4A1, PICALM, AXL, UBE2D4, CCDC171, CALU, SLC39A4, MRPL17, KDM3B, RBM8A, RPL26, RANBP1, PIK3R3, SHBG, CPB2, NF1, MINDY3, SBNO2, CPSF1, PAFAH1B3, PLCL1, SAT2, MEF2A, HERC4, CD68, XPO5, FPGT, SAP18, RCN2, ZBTB46, GTF3C1, MYT1, SLIT2, EIF2S2, GUCY1A2, AURKAIP1, SV2B, SFTPD, EFNA2, XRN1, SLAMF1, PLA2G5, PAX3, MED27, CXXC1, DYNC2I2, MAEL, CNPY4, SIGIRR, IGFBP4, DLK2, STK11, DAPP1, ARHGAP26, ZNF512B, CDH9, NRXN1, TSGA10, GDF11, GLRA3, MRPL50, CNTROB, GBF1, SPRN, POMGNT1, FAM171A2, CDK14, ZCRB1, PLPPR3, SLC44A5, CRTC2, PKD2, PSMD2, FARP2, ADAT3, HTRA1, LSP1, SRBD1, MAGEL2, ANKRD17, DBN1, CSTF3, IL4R, CD151, UNC5CL, SPAG6, KLHL2, MARCKSL1, GNA15, COLEC12, ZNF215, GATD1, THTPA, NDUFV2, RANBP10, GTSE1, FRAT1, KIF3B, POU2F2, FAM219B, RC3H1, MIDN, KRT74, GPN3, ITLN1, UMPS, SAMD10, RNASEH2B, TTBK2, FMN2, SNRPD3, TMEM184A, ARSA, MAP2K2, DTX4, CHKB, RAB33B, FUOM, SHISA4, G3BP2, TREM1, TFCP2L1, ABHD17A, SLC35F2, RALGAPA1, MYH10, ZNF142, SH3GLB1, TMEM256, ARID2, SYT12, UNC50, CTF1, IFI44, HDAC1, TAF6, CPXM1, POLK, LGR5, FBXO4, DNAJC1, SLC34A1, BARX2, GNAO1, CEP295, PTGES3, RNH1, RRP36, DRAM1, BRICD5, GABRA5, GFOD2, OGFOD2, UBR1, AMER3, SNN, UGT2B7, FRMD6, HS3ST2, FBXL18, ARHGEF4, HEPACAM2, CCDC127, TRIP10, TXNRD3, SLTM, TMEM126A, FGFR4, DACH1, DLK1, VWA1, INTS1, RPP25, BRD9, RFX7, ACVR2B, MROH6, GALNTL6, OAS2, EBPL, TUBGCP6, HERC1, EXOC8, TXLNA, KLHL20, GLE1, SGSM3, SARNP, MAN2B2, STARD3NL, ADAD1, EPHA2, CAMKK2, LHFPL5, E2F1, DMAC2, WBP2, ITGA7, ATG4B, KCNQ2, TMEM129, ATG5, RFX3, TNFRSF17, MLLT10, MASTL, KRT5, RNF38, SFT2D1, NDOR1, XRRA1, CUX1, SUFU, PTPRA, MED16, ARHGEF11, RABL6, PLSCR3, EPN1, BRPF1, DVL2, CERCAM, FAM186A, CREB3L2, EXOC3L4, TNFSF13, GCSAML, RHEBL1, BICDL2, HOXC10, STK39, ZC3H8, SPAST, FRMD8, PLD5, AP2A2, KHDRBS2, MRPS26, GYG1, GTF2I, DMXL2, CCDC28B, BLTP1, SEMA3D, TUT7, HILPDA, CUL7, FOXR1, SUCNR1, AMH, ME1, ZGPAT, CAMTA1, TMCO6, GAN, TMEM278, CCDC190, SH3BP2, IFT81, MAPK12, HSPA6, CDK5, EGR1, CABIN1, H3-3A, NKX2-6, DNAJB8, KITLG, UROC1, BOLA2B, DLGAP5, UHMK1, INSL6, INO80, TSGA13, KANK4, SCNN1D, TCERG1, BFSP1, RRM2B, KIAA2012, TNFSF9, PNPLA7, ALDH2, ZNF831, ARPC4, KAT7, ORMDL2, ACOT12, DARS2, RASGRP1, ADAM2, MAGI2, PARP9, ITPR1, SLC44A2, SLC30A3, PLCD4, VAMP2, LRRC56, ADH1C, ZDHHC17, RPL13A, ZDHHC12, DEPDC1B, DBNL, PDSS2, NIBAN2, DGKD, GOT1, FOXC1, KSR1, KRI1, FBXL19, NFKB2, STX17, RUSC1, ITGB3BP, TMEM107, PSMC6, CHADL, CREBZF, FZD3, USP15, ATP6V1D, CLTB, TARBP2, BCO2, ARHGEF15, TADA3, ZC3H6, CDC6, CDC16, DDN, SYN2, MAP1LC3B, POMP, DNAJB14, RNPC3, TPRN, TMCC1, GRK5, RIPK1, MLLT6, SMU1, SUSD2, BRIP1, LYST, FAM229A, NAA25, ASPDH, SANBR, PLD4, ATF6, CRB3, DHX29, MAEA, UQCRH, DGCR8, TMEM117, GNAZ, CATSPERB, KLC4, SUPT16H, DZANK1, PPP2R5D, EBNA1BP2, OARD1, BMPR2, KDM2A, ATF7, TMEM234, CIMAP1A, GJD3, BNIP3L, RNF224, GGT1, MAPK8IP2, TMEM87B, PRR13, COL24A1, PPP2R3A, TMEM62, NOTCH3, MICU3, UVSSA, CDKN2C, HEY2, DLX2, TFPT, LRRIQ3, SUMF1, KCTD5, TUT4, PIGK, AURKB, TNNI1, TNFSF12, FDPS, PCGF2, DOCK3, THAP2, NLRP6, SENP6, SCAF11, CISD3, BMP5, BEND7, RGS19, CNTLN, RDH10, PRKCA, CIMAP1B, CUEDC2, TEF, NFX1, SLC26A11, ARPC3, SLC25A26, TMEM254, TNK1, CACNA2D3, RABGAP1L, ABCB8, GPR108, FGFR3, MBIP, WDR18, EIF3I, MEX3B, DIS3L2, BOP1, RPS15, HAVCR2, FGF20, BLOC1S1, TRIM29, MAFK, AADACL3, ZNF189, AGMO, FXR1, YTHDC1, CEPT1, KBTBD7, DMRTA2, FGF9, KBTBD3, PEX2, TAF1D, TXNRD2, CELF1, CCDC136, KRT71, NOSIP, R3HDM4, NUP37, RAD54L, MAP3K12, CEP76, TM2D2, ETV3L, ADAMTSL5, OGG1, PTK7, TRAPPC8, ARHGAP15, PRR7, LARP4, LY6K, COPS6, ATP2A2, ZNF777, INSM2, SENP7, RASGRF2, WDR83, HEPHL1, FXYD4, BFAR, CDK13, SLC39A10, CDADC1, SPDEF, NSD2, CPLX1, DDX46, WDR36, SET, TRH, CORO1A, SEC22C, INTS2, GMDS, MANEA, NEIL1, FILIP1, CEP170B, GATAD2B, PLK5, CFAP74, TBX18, HNRNPF, AP4M1, SPP1, ASH1L, TOP2A, DMRTA1, DTWD1, XKR5, ARRDC1, CD7, DNM1, SMAD7, WBP1L, PRRG2, ATP5F1D, GPR161, PKD1, GAK, NFIB, TCEA2, SLC5A3, TRIQK, SIRAL2, FAM180B, ATP5ME, NPFF, FAM111B, YIPF3, POLR3GL, PSME3IP1, ADM2, PRKACB, NDUFA3, DNAJC19, RANBP2, LRIG1, RPL7, SLC68A1, ARCN1, MRPL2, LPGAT1, VEGFA, PAN3, PPP2R5E, EHBP1L1, CSK, PRR12, MTAP, NDUFS7, PHTF2, GSDMD, IFI44L, CAD, DYNLL2, LURAP1, ZBTB47, PEX6, NTAQ1, ITLN2, FAM227B, RNF25, SNX14, TNFRSF6B, DOC2A, NUCKS1, SEC24A, HJV, NDUFA2, NOTCH1, GDPD3, CASKIN1, HERC6, TREML1, MRPL57, CUL5, ERP44, CLASP1, LARP7, WNT10B, CCDC106, MORF4L1, RCOR1, TRIM24, AP1M2, DRAM2, SCAPER, TMEM210, ASAP2, SLC35G6, KIZ, GPBP1, PDE12, RNPS1, E4F1, SFT2D2, TYW5, ZCCHC2, PCLO, HIRIP3, PCGF3, FRAT2, ALDH1L1, DLG2, NCF1, CARMIL2, SGPP1, MNS1, JOSD2, MYO3B, RTEL1, ACAP1, VIL1, IPO9, TRAF2, NFYA, TP53, BRD3, OSBPL8, OPN1SW, AFF4, SLC25A35, USO1, LAMTOR3, BRMS1L, BRF1, RASD1, TSHB, NCOA7, CLNS1A, TPPP, COL6A2, SH2B2, APC2, NSMCE1, SKA1, F12, CYLC2, GPS2, PLPPR5, SOX18, NQO2, SLC46A3, RPH3A, MAPK6, ATP8B4, CCDC138, CIC, PNPLA2, RSPRY1, PCED1A, DEFB134, ADAMTSL1, KALRN, NID1, NOL12, ITGA10, NDEL1, GAS6, STXBP4, PPIP5K2, EFEMP1, CROCC2, VEGFC, BCL7C, CSRP1, HOXC4, FGF11, PFAS, CHMP5, TERT, ZNF354A, TANGO2, HAO1, OMG, MALL, B4GALT1, RBPMS, AHI1, SERPINC1, TTC33, LGSN, ORC4, ALOX12B, DCDC2B, SYNJ2BP, UQCC5, GHR, IFITM10, ACADVL, SLC71A2, LHFPL4, ADAM29, GPATCH8, TNNI2, REEP2, PSMG3, FBXO16, SLC39A13, ATP8B3, NCAM2, GPX4, MTFR2, HERC5, MAB21L1, CXCR5, ACAP3, NR1H3, S1PR5, SLC25A22, MORC3, NAA15, PHYHIPL, ARFGAP1, TNNT2, FIBCD1, SERPINB10, LCORL, LMNTD2, TSLIG3B, EIF4G1, POLR2E, GOLGA2, DUSP8, ANAPC2, EXD3, CPTP, AHNAK2, DOCK5, RPAP2, MEA1, MRPL45, CBARP, PHF3, SLC35D4, FGFRL1, MIXL1, TBC1D2B, UBA6, LMBR1L, NPC1, MBOAT2, TMEM38B, DPH7, CDC25C, GNE, PEMT, SPPL2A, ZMYND19, TNP2, MED6, CCDC166, ADAMTSL3, TMUB2, ATAD1, PKN3, ZFHX2, MTMR14, PER1, EEFSEC, PATJ, TIMM17A, ACSM1, SPCS3, ASB5, P2RX7, SPAG16, KLHL17, PTDSS2, SELENOP, CENPC, JPH4, ZNF581, SOX15, IL1R1, MPC1, LMF2, TBKBP1, TMEM80, RANGAP1, CHD9, ANKRD11, XAF1, CHD3, PSMB1, LRRC4B, PCSK4, FAM131A, SSU72, MIOX, UBOX5, PRPF31, DPP10, ATR, TMC2, KDM3A, NCOA1, GARIN2, MYPN, PYURF, STARD4, FAM53C, WNT1, MRPL20, EGFL7, TIPRL, DGAT1, ANXA10, OCA2, KPNA6, SLC49A3, ANKRD29, POC1A, RAB26, NT5E, LDLRAD4, VPS13A, GATA2, FAM13B, FAM193A, ANKRD45, SFRP4, EMC2, PIGY, SSNA1, ACADL, DLX1, KCNT2, PDCD2, DVL1, ACTR1A, TCF12, GNPAT, KREMEN2, MADD, GARIN1B, IPPK, PRKAG1, P2RX4, PGP, LNX2, MED9, CDHR3, PRSS22, AKAP8, INTS7, EXOG, MRPS24, DIABLO, TRAF7, BCLAF1, PPP6R2, MINDY2, NDUFB2, TMPRSS12, MPDU1, MSL2, AGRN, ABCB9, SLC9A8, PAPPA2, TNFSF4, TMEM100, PCNX3, DNAJC14, AVP, ENDOV, FLT3LG, TTL, HIBCH, RARA, FAM76A, HCN2, EFCAB3, RNPEP, YTHDF1, TBC1D12, TRAPPC4, RASA3, ZFC3H1, UPF3A, CMKLR2, LGALS12, ZC3H13, EPHX3, REEP6, UPK2, MYBPC3, ZNF280D, PELI2, C3, KCNQ1, TAC4, NUDT6, ZNF280B, MYBPC2, ZFYVE9, FAM13A, TMEM240, PTPN2, GAMT, NDE1, SMC1B, GFUS, ZC3H7B, IL18, ADGRE2, DNAH2, CEP72, TMEM203, H3-3B, VPS16, UNC13D, KCNH5, KPNB1, CFAP144, KRT2, HS2ST1, CARMIL1, ERF, ABLIM3, EHBP1, SLC25A23, HOXC9, TRUB2, RNF6, PRPF18, TNFAIP3, DMTF1, CAMK1, CXCL8, SUMO1, PYCR3, SETD1A, MAMDC4, MBOAT7, FAM135A, RSF1, SSTR3, SLC25A40, CCDC89, PDE10A, STMN3, ZNF619, BICD2, AGTPBP1, SCRT1, SETDB2, MRPS25, TMPRSS4, PHRF1, PAQR4, RAB3GAP1, RPS13, AFG2A, ATP13A3, LRRC71, SCYL1, GALK1, PPP3CC, SNUPN, CACNG5, ARGLU1, AQP7, GPC5, GNAL, BCKDHA, BSDC1, KRT72, ABHD16B, LENG1, CFH, ZCCHC8, ADAM19, PRPF38A, TEX264, JAK2, FCGRT, CHAMP1, RAB29, PALS1, BAG1, DCAF6, DUSP7, GARIN1A, IGF2R, HLTF, MYZAP, FLYWCH1, PERM1, NCLN, RBM46, GRIA4, OMD, SLC35A4, SLC30A6, NRG2, IL2RB, KRABD2, SNX29, ZDHHC20, C1QTNF6, LRRC73, PLXNB2, TSPAN4, B3GAT1, ATP1B2, PEX13, KIDINS220, ZNF524, GUCY2D, NPEPPS, GLMN, SOD1, TNFAIP8, TNFAIP2, IMP3, CELF5, ELP5, PITPNM2, CP, EHMT1, ANKS1B, CLIC6, SLC39A14, PKP3, ALDH1A2, SAMD11, EDF1, CD81, CDKN2D, TTLL4, ZBTB4, LATS2, GARIN5A, TH, SPCS2, DHH, PGRMC2, EXOC6B, CDC34, SFMBT1, SP1, RSL1D1, GMEB2, RBL1, DAZAP1, TBX19, GRIN3B, EFNB2, CDKL2, CD14, CLDN14, KLF3, CREB3L3, SLMAP, ITGA2B, TOX4, SPRTN, POLR2M, SIM1, ZDHHC2, GNPNAT1, GABRG3, SCGB1C1, CATIP, FAM167B, PPP4C, AP3D1, RLN2, CFAP100, NOS3, PPP1CB, PLCXD3, GSK3A, ZC3H7A, SS18L2, SLC2A4, CRYM, MYH11, NOC2L, TTC23, ATAD2, PPM1A, SYCE3, RPS25, PLA2G2F, ADK, ONECUT3, MISP, GLI3, ARID1B, PDS5B, MAFF, RASGEF1B, CD63, CCDC150, SCAMP4, ZNF133, INO80E, STAG1, RNF11, MTMR9, STXBP5L, NPHP1, GAREM1, FAM20C, BTBD2, ALOXE3, ZNRD2, LKAAEAR1, SOCS2, FAF2, ARAP2, CCSER1, CCDC152, OPRL1, KIF27, GTF2IRD1, COL19A1, EXOSC5, DNAJC5, ECE1, TMEM25, PLEKHJ1, CIBAR2, IL21R, FSIP2, BNC1, IRF4, EGLN1, TDRD9, HSF1, SUDS3, MS4A8, COP1, CXCR2, LYZ, RAPSN, SH2D3A, B4GALNT4, NDUFB3, ZBTB37, ERP29, HLF, DTX3L, SP3, ABCA7, SPEM1, SS18, CHN2, EVI2B, DMXL1, ZNF526, PTS, CAMK2N2, CROT, POU5F1, GMPR, LRIF1, TC2N, MKLN1, CALY, GFI1, DLG1, GGT5, KDM6B, KBTBD4, PWWP2B, ARL2BP, IDH3B, ARL4D, POLD1, PARP14, WDR83OS, BOLA1, AGPAT2, AMHR2, CPED1, CSNK1G2, CIRBP, LANCL2, SAP130, GALNT7, IK, EVI5, LEMD3, NSMF, LEF1, MOB3A, CENPL, DCUN1D5, CNTN4, SPRED1, SLC9C1, SYT10, FBLN7, NELFA, TSPAN2, AK3, KLHDC3, GZMM, PCCB, SLC5A6, NT5DC2, ZNF181, RPRD1A, RIOK3, PLA2G10, NBEA, HSD3B7, TRPM7, ZNF3, PCSK2, CXCR1, FBXL15, FYB1, BLTP3B, BICC1, PROP1, ERCC6L2, NR2C2, ALDH1A3, CKMT2, CSN1S1, SPG7, IRF7, BIRC7, KLHL26, GALNT12, ARFRP1, AGBL4, CMIP, CARD6, SLC34A3, RAB39A, IFITM5, CCDC83, MRPS6, TRAPPC1, SLC9A3, PMCH, PRKAA1, RPGRIP1, TMCO5A, SLC4A1, TUBB4A, EPS15L1, KMT2D, IQCC, HERC3, CALCB, ATXN7L3, KMT2C, LIN9, RSPH14, CDC42EP1, PSMA8, MAD2L1, MTREX, BORCS6, GLYATL2, ODF4, CTDNEP1, CA6, PPA2, RPS11, BCL9L, BTBD16, SYCP1, HOXC8, TMEM259, AGBL3, ARHGAP18, ATG9B, ILF3, BCL11A, ANKRD9, BTF3L4, DNAJC12, XRN2, NDUFS1, PTPRK, SPDYA, PUS10, CPNE9, MTHFD2L, NISCH, PTPN9, CCNL2, FGF2, ETF1, HOXC5, PCBP1, NAV1, ZPBP, SGF29, LIPE, FAM13C, SDHA, CRPPA, NOP56, VAV1, VIPR1, ISG15, RNF208, IRX4, CMTM2, ATXN2, KLF16, TMEM52, BRAF, KEAP1, MICAL3, PIK3C2A, HSF5, LGALS2
